Gene lists read by software from the paper's tables and supplementary files (Rummagene). Names were converted to human gene symbols, whatever the organism studied; row order is not kept.

Genes (7): HMOX1, IDO1, IL10, IL1RN, IL6, LIF, TNFAIP6
Column: 12931_2018_Article_921.nxml--Immuno-_modulation
Caption: The MSC-derived secretome is released into CM in vitro [**1**]  Bioactive factors secreted by MSCs directly in CM or via EVsHO-1IDOIL-1raIL-6IL-10LIFPGE2STC-1TGF-βTSG-6

Paper: PMC6234778
